Source: Rummagene, which extracts columns of genes from supplementary tables. Genes are given as human symbols even where the study used another organism, and not in the table's order.

Genes (8): AKT1 EPHB4 GNAQ NRAS PIK3CA PTEN RASA1 TEK
Column: v1.xml-TABLE_3-Gene

Paper: PMC10044495
